Paper: PMC10763327
Gene lists read by software from the paper's tables and supplementary files (Rummagene). Names were converted to human gene symbols, whatever the organism studied; row order is not kept.

Column: 12885_2023_11768_MOESM2_ESM.docx-0-ATP2C2
Caption: CpG islands and 273,867 demethylated CpG islands were found in NPC tissues (Supplementary Figure **S1**)  Additional file 2: Additional Tables
Genes (38): AGMAT, AQP5, BMP2, CDC20, CKS2, CNTNAP2, FERMT1, FGF2, FSCN1, GDF7, GJA4, GMDS, HDGFL3, KIF13B, LPL, MAN1C1, MECOM, MICAL2, MIF, MKRN2, NEK2, NUCB2, OSBPL10, PBK, PLK4, PTGIS, PTGS2, PTTG1, SLC34A2, SNTG2, TK2, TOP2A, TPX2, TRIM31, TWSG1, VPS45, WFDC2, WNT4

Column: 12885_2023_11768_MOESM2_ESM.docx-0-CCNB1
Caption: CpG islands and 273,867 demethylated CpG islands were found in NPC tissues (Supplementary Figure **S1**)  Additional file 2: Additional Tables
Genes (38): ADAM19, ALDH3B1, ARNT2, CD70, CDCA3, CDCA8, CENPF, CNIH3, DNALI1, FOXJ1, FPR3, GADD45A, GNMT, HLF, IGF2BP3, KIF3C, KRT15, KRT32, LHX1, MGAT4C, MYO15B, NAV2, NBEA, NOL10, NPL, PIP, POU2F2, PRKCA, SECISBP2L, SLC22A3, SLPI, SOBP, TCEAL2, TSPAN1, UMPS, WASF3, WHR1, ZNF639

Column: 12885_2023_11768_MOESM2_ESM.docx-0-CYP2F1
Caption: CpG islands and 273,867 demethylated CpG islands were found in NPC tissues (Supplementary Figure **S1**)  Additional file 2: Additional Tables
Genes (38): ADRA2A, ALDH1L1, AURKB, AZGP1, BAIAP3, BUB1, BUB1B, CCNB2, CFB, CHAF1B, CHN2, COL14A1, CRYM, CXCR5, GATA2, GNG13, GNPDA1, GPD1L, HLA-DPA1, IL23A, KIF11, LDLRAP1, MAP3K13, MMD, MUC5B, NOX4, NUP54, PER3, PKNOX1, PRB3, PTGDS, PTGER1, RALA, SERTAD2, SGK1, SLC44A4, SNX10, TTC9

Column: 12885_2023_11768_MOESM2_ESM.docx-0-SGSM3
Caption: CpG islands and 273,867 demethylated CpG islands were found in NPC tissues (Supplementary Figure **S1**)  Additional file 2: Additional Tables
Genes (38): ANK2, APOC1, CCDC30, CCNF, CD22, CHST3, CLCN4, CLU, CPSF6, CTSG, DTL, EPAS1, ERN2, GNAL, LMNB2, MAD2L1, MCM2, MIA3, MTA2, NFKBIA, NIPAL3, NPTX1, OR3A2, PER2, PIGR, PMAIP1, PRB4, SEZ6L, SORBS2, SOX4, SRD5A1, ST8SIA3, TMEM63A, TNFAIP3, VIPR1, WNT5A, ZBTB20, ZNF124

Column: 12885_2023_11768_MOESM2_ESM.docx-0-LLGL1
Caption: CpG islands and 273,867 demethylated CpG islands were found in NPC tissues (Supplementary Figure **S1**)  Additional file 2: Additional Tables
Genes (37): AGFG2, ASPM, ASXL3, C7, CCNA2, CDC6, CENPN, DHX34, DNAI1, DOP1A, DST, EDNRB, ELF5, ESPL1, FAM149A, GALNT3, GPSM2, H2AX, HJURP, INTS7, ME1, MMP10, MPHOSPH8, NUP214, PGCKA1, PRLR, PSMD5, RANBP1, RCN2, RELB, RUNX1T1, SELENBP1, STMN1, TF, TFF3, THBS1, TK1

Column: 12885_2023_11768_MOESM2_ESM.docx-0-IL1RL1
Caption: CpG islands and 273,867 demethylated CpG islands were found in NPC tissues (Supplementary Figure **S1**)  Additional file 2: Additional Tables
Genes (12): ACSM5, GMNN, HOXA10, HRG, JHY, LTF, NUDT13, RFC3, SCGB1A1, TNFAIP6, TUBA4B, URB1
